Paper: PMC9992645
Source: Rummagene, which extracts columns of genes from supplementary tables. Genes are given as human symbols even where the study used another organism, and not in the table's order.

Column: Table_2.XLSX-known_EE_genes-43_known_genes_associated_with_dominant_epilepsy_disorders; Table_2.XLSX-known_EE_genes-Unnamed_1
Caption: DD genes within definitive or strong evidence were from The Developmental Disorders Genotype-to-Phenotype database4 (**Supplementary Table 2**)  Well-established known IS/EE/DD gene sets  Click here for additional data file
Genes (43): ALG13 CDKL5 CHD2 CHRNA2 CHRNA4 CHRNB2 DEPDC5 DNM1 EEF1A2 GABRA1 GABRB3 GABRG2 GNAO1 GRIN1 GRIN2A GRIN2B HCN1 HNRNPU KCNA2 KCNB1 KCNC1 KCNMA1 KCNQ2 KCNQ3 KCNT1 LGI1 MEF2C PCDH19 PRICKLE2 PRRT2 SCN1A SCN1B SCN2A SCN8A SCN9A SIK1 SLC2A1 SLC35A2 SLC6A1 SPTAN1 STX1B STXBP1 SYNGAP1

Column: Table_2.XLSX-known_EE_genes-50_known_genes_associated_with_dominant_EE_syndromes
Genes (50): ALG13 ARHGEF9 ARX CACNA1A CASK CDKL5 CHD2 DNM1 EEF1A2 FOXG1 GABRA1 GABRB3 GNAO1 GNB1 GPHN GRIN1 GRIN2A GRIN2B GRIN2D HCN1 IQSEC2 KCNA2 KCNB1 KCNQ2 KCNT1 MBD5 MECP2 MEF2C PCDH19 PIGA PURA SCN1A SCN2A SCN8A SIK1 SLC1A2 SLC2A1 SLC35A2 SLC6A1 SLC6A8 SLC9A6 SPTAN1 STXBP1 SYN1 SYNGAP1 TSC1 TSC2 UBE3A WDR45 ZEB2

Column: Table_2.XLSX-known_EE_genes-Unnamed_3
Genes (49): ALG13 ARHGEF9 ARX CACNA1A CASK CDKL5 CHD2 DNM1 EEF1A2 FOXG1 GABRA1 GABRB3 GNAO1 GNB1 GPHN GRIN1 GRIN2A GRIN2D HCN1 IQSEC2 KCNA2 KCNB1 KCNQ2 KCNT1 MBD5 MECP2 MEF2C PCDH19 PIGA PURA SCN1A SCN2A SCN8A SIK1 SLC1A2 SLC2A1 SLC35A2 SLC6A1 SLC6A8 SLC9A6 SPTAN1 STXBP1 SYN1 SYNGAP1 TSC1 TSC2 UBE3A WDR45 ZEB2

Column: Table_2.XLSX-known_EE_genes-33_genes_associated_with_neurodevelopmental_disorders_with_epilepsy
Genes (33): ALG13 ANKRD11 ARID1B ASXL3 CDKL5 CERT1 CHD2 DDX3X DNM1 DYRK1A EEF1A2 FOXG1 GABRB2 GABRB3 GNAO1 GRIN2B HNRNPU IQSEC2 KCNH1 KCNQ2 MECP2 MEF2C NEXMIF PURA SCN1A SCN2A SCN8A SLC6A1 SMC1A SNAP25 STXBP1 SYNGAP1 WDR45

Column: Table_2.XLSX-known_EE_genes-Unnamed_5
Genes (32): ALG13 ANKRD11 ARID1B ASXL3 CDKL5 CERT1 CHD2 DDX3X DNM1 DYRK1A EEF1A2 FOXG1 GABRB2 GABRB3 GNAO1 HNRNPU IQSEC2 KCNH1 KCNQ2 MECP2 MEF2C NEXMIF PURA SCN1A SCN2A SCN8A SLC6A1 SMC1A SNAP25 STXBP1 SYNGAP1 WDR45

Column: Table_2.XLSX-known_IS_genes-Gene_Symbol; Table_2.XLSX-known_IS_genes-Ensembl_Gene_ID
Genes (37): ARX ATP2A2 CALN1 CD99L2 CDKL5 CLCN6 CYFIP1 CYFIP2 DCX FOXG1 GNB1 GPT2 GRIN2A HUWE1 IARS2 KCNQ2 KMT2D MAGI2 MYO18A NEDD4 NOS3 NSD1 PAFAH1B1 PHACTR1 PURA RARS2 RYR1 RYR2 RYR3 SLC1A4 SPTAN1 STXBP1 TAF1 TECTA TUBA1A UBA5 WDR45

Column: Table_2.XLSX-known_DD_genes-Gene_Symbol
Genes (788): ABCB7 ABCC9 ABL1 ACAN ACSL4 ACTB ACTG1 ACVR1 ADAR ADCY5 ADNP AFF2 AFF3 AFF4 AGO1 AHDC1 AIFM1 AKT1 AKT2 AKT3 ALDH18A1 ALG13 ALX4 AMER1 ANKH ANKRD11 ANKRD17 AP1G1 AP1S2 AP2M1 AP2S1 ARCN1 ARF1 ARFGEF1 ARHGAP31 ARHGAP35 ARHGEF9 ARID1A ARID1B ARID2 ARPC4 ARSL ARX ASH1L ASXL1 ASXL2 ASXL3 ATAD3A ATN1 ATP1A1 ATP1A2 ATP5F1A ATP6V0A1 ATP6V0C ATP6V1A ATP6V1B2 ATP7A ATRX AUTS2 BCAP31 BCL11A BCL11B BCOR BFSP2 BGN BHLHA9 BICD2 BICRA BMP2 BMP4 BNC2 BPTF BRAF BRD4 BRPF1 BRSK2 BRWD3 CACNA1A CACNA1C CACNA1D CACNA1E CACNA1G CAMK2A CAMK2B CAMK2G CAMTA1 CASK CBL CCDC22 CCDC78 CCND2 CCNQ CDC42 CDH2 CDK13 CDK19 CDK8 CDKL5 CDKN1C CDON CELF2 CEP85L CERT1 CFC1 CHAMP1 CHD1 CHD2 CHD3 CHD4 CHD7 CHD8 CHM CHRDL1 CHRNA4 CHRNB1 CHRNB2 CIC CLCN3 CLCN4 CLCN6 CLTC CNKSR2 CNNM2 CNOT1 CNOT3 COG4 COL10A1 COL11A1 COL11A2 COL1A1 COL2A1 COL6A1 COL6A2 COL9A1 COL9A2 COL9A3 COPB2 COX7B CREBBP CRELD1 CRX CRYAA CRYBA1 CRYBB1 CRYBB2 CRYGC CSNK2A1 CSNK2B CTBP1 CTCF CTNNB1 CTNND1 CTNND2 CUL3 CUL4B CUX2 CYFIP2 DCX DDB1 DDX23 DDX3X DDX6 DEAF1 DEPDC5 DHDDS DHX30 DKC1 DLG3 DLG4 DLL4 DMD DMPK DNM1 DNM1L DNMT3A DPF2 DPYSL5 DSPP DSTYK DVL1 DVL3 DYNC1H1 DYRK1A EBF3 EBP EDA EDAR EDN1 EDNRA EDNRB EED EEF1A2 EFNB1 EFTUD2 EHMT1 EIF2AK2 EIF2S3 EIF5A ELN EP300 ERF EXT1 EXT2 EYA1 EZH2 FAM111A FANCB FBN1 FBN2 FBXO11 FBXO28 FBXW11 FBXW7 FGD1 FGF10 FGF12 FGF13 FGF14 FGF9 FGFR1 FGFR2 FGFR3 FHL1 FLNA FLNB FLT4 FMR1 FN1 FOXC1 FOXC2 FOXE3 FOXF1 FOXG1 FOXJ1 FOXL2 FOXP1 FOXP2 FOXP3 FRMPD4 FTL FTSJ1 FZD5 FZR1 GABBR2 GABRA1 GABRB2 GABRB3 GABRG2 GATA2 GATA3 GATA4 GATA6 GATAD2B GCH1 GDF11 GDF5 GDF6 GFAP GIGYF1 GJA1 GJA3 GJA8 GK GLI2 GLI3 GLMN GLRA1 GLUD1 GMNN GNA11 GNA14 GNAI1 GNAI3 GNAO1 GNAQ GNAS GNB1 GNB2 GPC3 GPC4 GREB1L GRHL3 GRIA2 GRIA3 GRID2 GRIK2 GRIN1 GRIN2A GRIN2B GRIN2D GSPT2 GUCY2C H1-4 H3-3A H4C3 HCCS HCFC1 HCN1 HDAC4 HDAC8 HECW2 HESX1 HIVEP2 HK1 HNF1B HNF4A HNRNPD HNRNPH1 HNRNPH2 HNRNPK HNRNPR HNRNPU HOXA13 HOXD13 HPD HPRT1 HRAS HSD17B10 HSF4 HUWE1 IDS IFIH1 IFITM5 IGF1R IGF2 IGSF1 IHH IKBKG IL1RAPL1 IQSEC2 IRF2BPL IRF6 ITPR1 JAG1 JARID2 KANSL1 KAT5 KAT6A KAT6B KBTBD13 KCNA2 KCNB1 KCNC1 KCNC3 KCND3 KCNH1 KCNJ11 KCNJ6 KCNJ8 KCNK3 KCNK4 KCNMA1 KCNN3 KCNQ2 KCNQ3 KCNQ5 KCNT1 KCTD1 KDM3B KDM4B KDM5B KDM5C KDM6A KDM6B KIDINS220 KIF11 KIF1A KIF22 KIF2A KIF5A KIF5C KLF1 KLF7 KMT2A KMT2B KMT2C KMT2D KMT2E KMT5B KRAS KRT74 L1CAM LAMP2 LEMD2 LEMD3 LHX4 LMNB1 LMNB2 LMX1B LRP5 LZTR1 MAB21L2 MACF1 MAF MAFB MAGEL2 MAMLD1 MAOA MAP2K1 MAP2K2 MAP3K1 MAP3K7 MAPK1 MAPK8IP3 MAST1 MATN3 MBD5 MECOM MECP2 MED12 MED13 MED13L MEF2C MEIS2 MIB1 MID1 MITF MMGT1 MMP13 MN1 MNX1 MORC2 MRAS MSL2 MSL3 MSX1 MSX2 MTM1 MTOR MYBPC1 MYCN MYH3 MYH9 MYRF MYT1L NAA10 NAA15 NACC1 NALCN NARS1 NBEA NCDN NDNF NDP NDUFA1 NDUFB11 NEDD4L NEXMIF NF1 NFE2L2 NFIA NFIB NFIX NHS NIPBL NKAP NKX2-1 NKX2-5 NLGN3 NODAL NOG NONO NOTCH1 NOTCH2 NOVA2 NPM1 NR2F1 NR2F2 NR4A2 NRAS NRXN1 NRXN2 NSD1 NSD2 NSDHL NTRK2 NUS1 NYX OCRL ODC1 OFD1 OGT OPHN1 OTC OTX2 P4HB PACS1 PACS2 PAFAH1B1 PAK1 PAK3 PAX2 PAX3 PAX6 PAX8 PAX9 PBX1 PCDH19 PCGF2 PDE10A PDE4D PDGFRB PDHA1 PGK1 PHACTR1 PHF21A PHF6 PHF8 PHIP PHOX2B PIEZO2 PIGA PIK3CA PIK3R1 PIK3R2 PITX1 PITX2 PITX3 PLCB4 PLP1 POGZ POLA1 POLR1A POLR1D POLR2A POLR3B PORCN POU3F3 POU4F1 PPM1D PPP1CB PPP1R12A PPP2CA PPP2R1A PPP2R5D PPP3CA PQBP1 PRKACA PRKACB PRKAR1A PRKD1 PRPS1 PRR12 PRRT2 PSMC5 PTCH1 PTCHD1 PTDSS1 PTEN PTH1R PTHLH PTPN11 PUF60 PURA QRICH1 RAB11A RAB11B RAB14 RAB39B RAC1 RAC3 RAD21 RAF1 RAI1 RALA RARB RBM10 RBPJ RERE RHOBTB2 RIT1 RLIM RNF13 ROBO4 ROR2 RORA RORB RPL10 RPL11 RPL26 RPS19 RPS23 RPS26 RPS6KA3 RRAS RRAS2 RUNX2 SALL1 SALL4 SAMD9 SATB1 SATB2 SCAF4 SCN11A SCN1A SCN1B SCN2A SCN3A SCN4A SCN8A SET SETBP1 SETD1A SETD1B SETD2 SETD5 SF3B4 SHANK1 SHANK2 SHANK3 SHH SHOC2 SHOX SHROOM3 SIAH1 SIK1 SIM1 SIN3A SIX1 SIX3 SIX5 SKI SLC16A2 SLC1A2 SLC25A24 SLC25A4 SLC2A1 SLC35A2 SLC37A4 SLC4A1 SLC6A1 SLC6A8 SLC9A6 SMAD3 SMAD4 SMARCA2 SMARCA4 SMARCB1 SMARCC2 SMARCD1 SMARCE1 SMC1A SMC3 SMO SMS SNAP25 SNRPB SNRPE SON SOS1 SOS2 SOX10 SOX11 SOX17 SOX2 SOX3 SOX4 SOX5 SOX6 SOX9 SPAST SPECC1L SPEN SPOP SPRED1 SPTAN1 SPTBN1 SPTBN2 SRCAP SRP54 SRRM2 SRY STAG1 STAG2 STS STT3A STX1B STXBP1 SUFU SUZ12 SYN1 SYNGAP1 SYP SYT1 TAB2 TAF1 TAFAZZIN TAOK1 TBL1XR1 TBR1 TBX1 TBX18 TBX20 TBX22 TBX3 TBX4 TBX5 TCF12 TCF20 TCF4 TCF7L2 TCOF1 TEK TET3 TFAP2A TFAP2B TFE3 TGFB1 TGFB3 TGFBR1 TGFBR2 TGIF1 THOC2 THRA TINF2 TLK2 TMEM106B TMEM240 TMEM63A TNRC6B TP63 TPM2 TPM3 TRAF7 TRAPPC2 TRIM8 TRIO TRIP12 TRPM3 TRPS1 TRPV3 TRPV4 TRRAP TSC1 TSC2 TSHR TSPAN7 TUBA1A TUBB TUBB2A TUBB2B TUBB3 TUBB4A TUBG1 TWIST1 TWIST2 U2AF2 UBE2A UBE3A UBTF UPF1 UPF3B USP27X USP7 USP9X VAMP2 VPS4A WAC WASF1 WDFY3 WDR26 WDR37 WDR45 WFS1 WNT4 WNT5A WT1 YAP1 YWHAG YY1 ZBTB18 ZBTB20 ZC4H2 ZDHHC9 ZEB2 ZFHX4 ZIC1 ZIC2 ZIC3 ZMIZ1 ZMYM2 ZMYND11 ZNF148 ZNF292 ZNF462 ZNF711 ZNF750 ZSWIM6

Column: Table_2.XLSX-known_DD_genes-Ensembl_Gene_ID
Genes (787): ABCB7 ABCC9 ABL1 ACAN ACSL4 ACTB ACTG1 ACVR1 ADAR ADCY5 ADNP AFF2 AFF3 AFF4 AGO1 AHDC1 AIFM1 AKT1 AKT2 AKT3 ALDH18A1 ALG13 ALX4 AMER1 ANKH ANKRD11 ANKRD17 AP1G1 AP1S2 AP2M1 AP2S1 ARCN1 ARF1 ARFGEF1 ARHGAP31 ARHGAP35 ARHGEF9 ARID1A ARID1B ARID2 ARPC4 ARSL ARX ASH1L ASXL1 ASXL2 ASXL3 ATAD3A ATN1 ATP1A1 ATP1A2 ATP5F1A ATP6V0A1 ATP6V0C ATP6V1A ATP6V1B2 ATP7A ATRX AUTS2 BCAP31 BCL11A BCL11B BCOR BFSP2 BGN BHLHA9 BICD2 BICRA BMP2 BMP4 BNC2 BPTF BRAF BRD4 BRPF1 BRSK2 BRWD3 CACNA1A CACNA1C CACNA1D CACNA1E CACNA1G CAMK2A CAMK2B CAMK2G CAMTA1 CASK CBL CCDC22 CCDC78 CCND2 CCNQ CDC42 CDH2 CDK13 CDK19 CDK8 CDKL5 CDKN1C CDON CELF2 CEP85L CERT1 CFC1 CHAMP1 CHD1 CHD2 CHD3 CHD4 CHD7 CHD8 CHM CHRDL1 CHRNA4 CHRNB1 CHRNB2 CIC CLCN3 CLCN4 CLCN6 CLTC CNKSR2 CNNM2 CNOT1 CNOT3 COG4 COL10A1 COL11A1 COL11A2 COL1A1 COL2A1 COL6A1 COL6A2 COL9A1 COL9A2 COL9A3 COPB2 COX7B CREBBP CRELD1 CRX CRYAA CRYBA1 CRYBB1 CRYBB2 CRYGC CSNK2A1 CSNK2B CTBP1 CTCF CTNNB1 CTNND1 CTNND2 CUL3 CUL4B CUX2 CYFIP2 DCX DDB1 DDX23 DDX3X DDX6 DEAF1 DEPDC5 DHDDS DHX30 DKC1 DLG3 DLG4 DLL4 DMD DMPK DNM1 DNM1L DNMT3A DPF2 DPYSL5 DSPP DSTYK DVL1 DVL3 DYNC1H1 DYRK1A EBF3 EBP EDA EDAR EDN1 EDNRA EDNRB EED EEF1A2 EFNB1 EFTUD2 EHMT1 EIF2AK2 EIF2S3 EIF5A ELN EP300 ERF EXT1 EXT2 EYA1 EZH2 FAM111A FANCB FBN1 FBN2 FBXO11 FBXO28 FBXW11 FBXW7 FGD1 FGF10 FGF12 FGF13 FGF14 FGF9 FGFR1 FGFR2 FGFR3 FHL1 FLNA FLNB FLT4 FMR1 FN1 FOXC1 FOXC2 FOXE3 FOXF1 FOXG1 FOXJ1 FOXL2 FOXP1 FOXP2 FOXP3 FRMPD4 FTL FTSJ1 FZD5 FZR1 GABBR2 GABRA1 GABRB2 GABRB3 GABRG2 GATA2 GATA3 GATA4 GATA6 GATAD2B GCH1 GDF11 GDF5 GDF6 GFAP GIGYF1 GJA1 GJA3 GJA8 GK GLI2 GLI3 GLMN GLRA1 GLUD1 GMNN GNA11 GNA14 GNAI1 GNAI3 GNAO1 GNAQ GNAS GNB1 GNB2 GPC3 GPC4 GREB1L GRHL3 GRIA2 GRIA3 GRID2 GRIK2 GRIN1 GRIN2A GRIN2B GRIN2D GSPT2 GUCY2C H1-4 H3-3A H4C3 HCCS HCFC1 HCN1 HDAC4 HDAC8 HECW2 HESX1 HIVEP2 HK1 HNF1B HNF4A HNRNPD HNRNPH1 HNRNPH2 HNRNPK HNRNPR HNRNPU HOXA13 HOXD13 HPD HPRT1 HRAS HSD17B10 HSF4 HUWE1 IDS IFIH1 IFITM5 IGF1R IGF2 IGSF1 IHH IKBKG IL1RAPL1 IQSEC2 IRF2BPL IRF6 ITPR1 JAG1 JARID2 KANSL1 KAT5 KAT6A KAT6B KBTBD13 KCNA2 KCNB1 KCNC1 KCNC3 KCND3 KCNH1 KCNJ11 KCNJ6 KCNJ8 KCNK3 KCNK4 KCNMA1 KCNN3 KCNQ2 KCNQ3 KCNQ5 KCNT1 KCTD1 KDM3B KDM4B KDM5B KDM5C KDM6A KDM6B KIDINS220 KIF11 KIF1A KIF22 KIF2A KIF5A KIF5C KLF1 KLF7 KMT2A KMT2B KMT2C KMT2D KMT2E KMT5B KRAS KRT74 L1CAM LAMP2 LEMD2 LEMD3 LHX4 LMNB1 LMNB2 LMX1B LRP5 LZTR1 MAB21L2 MACF1 MAF MAFB MAGEL2 MAMLD1 MAOA MAP2K1 MAP2K2 MAP3K1 MAP3K7 MAPK1 MAPK8IP3 MAST1 MATN3 MBD5 MECOM MECP2 MED12 MED13 MED13L MEF2C MEIS2 MIB1 MID1 MITF MMGT1 MMP13 MN1 MNX1 MORC2 MRAS MSL2 MSL3 MSX1 MSX2 MTM1 MTOR MYBPC1 MYCN MYH3 MYH9 MYRF MYT1L NAA10 NAA15 NACC1 NALCN NARS1 NBEA NCDN NDNF NDP NDUFA1 NDUFB11 NEDD4L NEXMIF NF1 NFE2L2 NFIA NFIB NFIX NHS NIPBL NKAP NKX2-1 NKX2-5 NLGN3 NODAL NOG NONO NOTCH1 NOTCH2 NOVA2 NPM1 NR2F1 NR2F2 NR4A2 NRAS NRXN1 NRXN2 NSD1 NSD2 NSDHL NTRK2 NUS1 NYX OCRL ODC1 OFD1 OGT OPHN1 OTC OTX2 P4HB PACS1 PACS2 PAFAH1B1 PAK1 PAK3 PAX2 PAX3 PAX6 PAX8 PAX9 PBX1 PCDH19 PCGF2 PDE10A PDE4D PDGFRB PDHA1 PGK1 PHACTR1 PHF21A PHF6 PHF8 PHIP PHOX2B PIEZO2 PIGA PIK3CA PIK3R1 PIK3R2 PITX1 PITX2 PITX3 PLCB4 PLP1 POGZ POLA1 POLR1A POLR1D POLR2A POLR3B PORCN POU3F3 POU4F1 PPM1D PPP1CB PPP1R12A PPP2CA PPP2R1A PPP2R5D PPP3CA PQBP1 PRKACA PRKACB PRKAR1A PRKD1 PRPS1 PRR12 PRRT2 PSMC5 PTCH1 PTCHD1 PTDSS1 PTEN PTH1R PTHLH PTPN11 PUF60 PURA QRICH1 RAB11A RAB11B RAB14 RAB39B RAC1 RAC3 RAD21 RAF1 RAI1 RALA RARB RBM10 RBPJ RERE RHOBTB2 RIT1 RLIM RNF13 ROBO4 ROR2 RORA RORB RPL10 RPL11 RPL26 RPS19 RPS23 RPS26 RPS6KA3 RRAS RRAS2 RUNX2 SALL1 SALL4 SAMD9 SATB1 SATB2 SCAF4 SCN11A SCN1A SCN1B SCN2A SCN3A SCN4A SCN8A SET SETBP1 SETD1A SETD1B SETD2 SETD5 SF3B4 SHANK1 SHANK2 SHANK3 SHH SHOC2 SHOX SHROOM3 SIAH1 SIK1 SIM1 SIN3A SIX1 SIX3 SIX5 SKI SLC16A2 SLC1A2 SLC25A24 SLC25A4 SLC2A1 SLC35A2 SLC37A4 SLC4A1 SLC6A1 SLC6A8 SLC9A6 SMAD3 SMAD4 SMARCA2 SMARCA4 SMARCB1 SMARCC2 SMARCD1 SMARCE1 SMC1A SMC3 SMO SMS SNAP25 SNRPB SNRPE SON SOS1 SOS2 SOX10 SOX11 SOX17 SOX2 SOX3 SOX4 SOX5 SOX6 SOX9 SPAST SPECC1L SPEN SPOP SPRED1 SPTAN1 SPTBN1 SPTBN2 SRCAP SRP54 SRRM2 SRY STAG1 STAG2 STS STT3A STX1B STXBP1 SUFU SUZ12 SYN1 SYNGAP1 SYP SYT1 TAF1 TAFAZZIN TAOK1 TBL1XR1 TBR1 TBX1 TBX18 TBX20 TBX22 TBX3 TBX4 TBX5 TCF12 TCF20 TCF4 TCF7L2 TCOF1 TEK TET3 TFAP2A TFAP2B TFE3 TGFB1 TGFB3 TGFBR1 TGFBR2 TGIF1 THOC2 THRA TINF2 TLK2 TMEM106B TMEM240 TMEM63A TNRC6B TP63 TPM2 TPM3 TRAF7 TRAPPC2 TRIM8 TRIO TRIP12 TRPM3 TRPS1 TRPV3 TRPV4 TRRAP TSC1 TSC2 TSHR TSPAN7 TUBA1A TUBB TUBB2A TUBB2B TUBB3 TUBB4A TUBG1 TWIST1 TWIST2 U2AF2 UBE2A UBE3A UBTF UPF1 UPF3B USP27X USP7 USP9X VAMP2 VPS4A WAC WASF1 WDFY3 WDR26 WDR37 WDR45 WFS1 WNT4 WNT5A WT1 YAP1 YWHAG YY1 ZBTB18 ZBTB20 ZC4H2 ZDHHC9 ZEB2 ZFHX4 ZIC1 ZIC2 ZIC3 ZMIZ1 ZMYM2 ZMYND11 ZNF148 ZNF292 ZNF462 ZNF711 ZNF750 ZSWIM6
